Source: Rummagene, which extracts columns of genes from supplementary tables. Genes are given as human symbols even where the study used another organism, and not in the table's order.

Genes (29): SLC12A8, ABCB9, L3MBTL3, ACTG1, EFHD1, SLC2A11, TMEM147, GNMT, SPTLC3, MLIP, CPLANE2, MIF, MBOAT7, ARHGEF28, DDTL, RHD, GSTT2B, STARD10, EVI5L, PEX6, CD276, CWF19L1, FCGR2C, GALK1, GAB2, JAZF1, ABHD12, DMTN, RPL8
Column: 12876_2025_4162_MOESM1_ESM.pdf-162-Gene

Genes (28): L3MBTL3, MBOAT7, ALLC, DDT, GPR180, CD276, GSTT2, TMEM176B, EXOC3L4, GAS6, TMEM176A, MYLK4, NECAB2, ABHD12, PRMT6, S1PR2, UGT2B17, PSMD5, PGAP3, GSTT1, ERCC6L2, MIF, ZNF283, GCC1, SPTLC3, MLIP, ZNF71, NYNRIN
Column: 12876_2025_4162_MOESM1_ESM.pdf-163-DDTL

Genes (39): ALLC, DDT, CPLANE2, GSTT2, CD22, FCGR2C, KALRN, PSRC1, HERPUD2, SORT1, EXOC3L4, CKB, TMEM60, DDTL, TRIP10, LITAF, CD276, LTBR, PSMB3, EFHD1, C1QTNF4, GPR108, FAM131C, SPATA20, ANKRD54, MAG, CWF19L1, UGT2B17, MLIP, CELSR2, CHEK2, ACTG1, EZR, PKN3, SEC16B, GALK1, DMTN, PRMT6, ENAH
Column: 12876_2025_4162_MOESM1_ESM.pdf-164-AP000350_5

Genes (13): JOSD1, RNF5, SPTLC3, ERAP2, CWF19L1, PARVB, PSMC3, TGFB1, MBOAT7, PTTG1IP, CHEK2, EFHD1, HLA-DQB2
Column: 12876_2025_4162_MOESM1_ESM.pdf-165-NFKBIB

Genes (25): ABCB9, RPS26, EZR, GALK1, GNMT, RHD, TMEM147, CPLANE2, STARD10, JAZF1, SLC12A8, EVI5L, ACTG1, ARHGEF28, ABHD12, RPL8, MBOAT7, SPTLC3, EFHD1, MLIP, PEX6, L3MBTL3, CWF19L1, DMTN, CD276
Column: 12876_2025_4162_MOESM1_ESM.pdf-166-Gene

Genes (28): EXOC3L4, L3MBTL3, DDTL, DMTN, DDT, LITAF, CKB, ALLC, SEC16B, TMEM60, MLIP, GSTT2, ACTG1, CWF19L1, ENAH, EZR, CD276, C1QTNF4, GSTT2B, KALRN, LTBR, FAM131C, EFHD1, PRMT6, PSMB3, FCGR2C, UGT2B17, PKN3
Column: 12876_2025_4162_MOESM1_ESM.pdf-167-MIF

Genes (25): TMEM176A, GSTT2, MIF, MLIP, ALLC, PM20D1, RBL2, MYRF, PGAP3, ZNF71, JOSD1, GPR180, CHEK2, NYNRIN, GAS6, IRF5, SPTLC3, PTTG1IP, UGT2B17, DDTL, TMEM176B, MBOAT7, S1PR2, MYLK4, NFKBIB
Column: 12876_2025_4162_MOESM1_ESM.pdf-168-GPR108

Genes (19): RNF5, EFHD1, PSMC3, MIF, CPLANE2, GSTT2B, ERAP2, GSTT2, LITAF, ABHD12, DDT, CWF19L1, CHEK2, TMEM147, SPTLC3, TGFB1, MBOAT7, HLA-DQB2, DDTL
Column: 12876_2025_4162_MOESM1_ESM.pdf-169-ABHD12

Genes (15): DMTN, LITAF, MICAL2, MIF, CWF19L1, ACTG1, CD276, DDTL, PKN3, ADGRL2, TENM2, EXOC3L4, EFHD1, MLIP, GSTT2B
Column: 12876_2025_4162_MOESM1_ESM.pdf-170-RSG1

Paper: PMC12330097
